Paper: PMC3296011
Source: Rummagene, which extracts columns of genes from supplementary tables. Genes are given as human symbols even where the study used another organism, and not in the table's order.

Column: 12975_2011_Article_109.nxml--Unnamed_6
Caption: For this study, we analysed **1**  Demographics of SCI patients enrolled in the current studyC5T9C2C6C3C4C7T11
Genes (7): C2 C3 C4A C5 C6 C7 CD2

Column: 12975_2011_Article_109.nxml--Unnamed_9
Caption: For this study, we analysed **1**  Demographics of SCI patients enrolled in the current studyC5T9C2C6C3C4C7T11
Genes (8): C2 C4A C5 C6 C7 CD1A CD2 UNK
